Paper: PMC4193286
Gene lists read by software from the paper's tables and supplementary files (Rummagene). Names were converted to human gene symbols, whatever the organism studied; row order is not kept.

Column: 12944_2014_Article_1134.pdf-4-Gene
Genes (9): LPAR1 LPAR2 LPAR3 LPAR4 S1PR1 S1PR2 S1PR3 S1PR4 S1PR5
